Gene lists read by software from the paper's tables and supplementary files (Rummagene). Names were converted to human gene symbols, whatever the organism studied; row order is not kept.

Genes (5): TP63 FGF12 MAP3K13 LPP BCL6
Column: CAM4-9-7686-s007.docx-0-Gene
Caption: Table S6  Click here for additional data file

Genes (25): WWTR1 TFRC MECOM ETV5 TRIP13 TIPARP KLHL6 PRKCI PIK3CA TBL1XR1 TP63 CDKN2B LPP DCUN1D1 EIF4A2 TERT SOX2 FGF12 MLF1 SDHA MAP3K13 MTAP CDKN2A BCL6 GMPS
Column: CAM4-9-7686-s004.docx-0-Gene
Caption: (>10%) frequency rate (Table S1): 15 somatic mutations (Table S2) and 26 CNAs (Table **S3**)  Table S3  Click here for additional data file

Genes (40): DCUN1D1 RELN GMPS FAT1 BCL6 ETV5 SDHA MECOM WWTR1 PDE4DIP KRAS EIF4A2 PTPRD CDKN2A LRP1B PIK3CA TBL1XR1 MTAP TP63 TRIP13 CDKN2B TIPARP MLF1 TERT MAP3K13 KEAP1 FGF12 PCLO KMT2C SOX2 FAT4 NF1 KMT2D TP53 CPS1 KLHL6 EPHA5 TFRC LPP PRKCI
Column: CAM4-9-7686-s002.docx-0-Gene
Caption: PLC dataset, we retrieved 41 candidate cancer genes with high (>10%) frequency rate (Table **S1**)  Table S1  Click here for additional data file

Genes (15): KEAP1 RELN KRAS PDE4DIP PTPRD TP53 KMT2C FAT4 FAT1 KMT2D NF1 PCLO EPHA5 LRP1B CPS1
Column: CAM4-9-7686-s003.docx-0-Gene
Caption: candidate cancer genes with high (>10%) frequency rate (Table S1): 15 somatic mutations (Table **S2**)  Table S2  Click here for additional data file

Paper: PMC7571826
